Paper: PMC12748445
Gene lists read by software from the paper's tables and supplementary files (Rummagene). Names were converted to human gene symbols, whatever the organism studied; row order is not kept.

Column: 12672_2025_Article_4101.nxml-Table_1-Symbol
Genes (39): A2M ARL6IP4 BLK BRCA1 CA4 CCNE2 CD302 CDK5RAP3 CDKN2B CRY2 CTNNAL1 DAPK2 FCER1G H1-2 H2BC11 H2BC12 H2BC15 H2BC5 H4C8 HELLS HLA-DRA IRF8 LMNB1 NCKAP1L NFKBIA NQO1 PKP2 PMP22 POU5F1 PTPRO RHPN2 SLC14A1 SNCA SOX4 SRGN TACC3 TMT1A UBE2C ZCCHC24
